Paper: PMC11836002
Source: Rummagene, which extracts columns of genes from supplementary tables. Genes are given as human symbols even where the study used another organism, and not in the table's order.

Column: fmicb-16-1514388.nxml-Table_2-Protein
Genes (16): SERPINA5 LAP3 FGL1 PSMA1 PF4 WARS1 PTX3 H4C1 ASL NID1 MARCKS HSP90AB1 VCAM1 IDH1 BASP1 PSMA4
